Paper: PMC8844376
Gene lists read by software from the paper's tables and supplementary files (Rummagene). Names were converted to human gene symbols, whatever the organism studied; row order is not kept.

Column: Table1.XLSX-Supplementary_Table_2-Unnamed_6
Caption: Click here for additional data file
Genes (15): CDH23, CRACD, ENAH, GNAL, LAMA1, NPIPB2, PCNT, PODXL, PPM1E, RPL29, SYN2, TCERG1, TCF25, TENT5A, ZNF503

Column: Table1.XLSX-Supplementary_Table_3-Unnamed_6
Caption: Click here for additional data file
Genes (31): ACIN1, AKAP3, ASAH1, CCDC66, CHMP1A, CHPT1, CLCA4, DMKN, DSPP, DUSP16, FOXD4, GJB4, GOLGA6L7, GSE1, HAVCR1, IST1, KRTAP2-3, LAD1, MMP17, MUC21, OR4E1, OSBP2, PCLO, PKD1L3, PRKCSH, SCYGR1, SLC22A1, SMPD1, TCF19, TMEM247, TPD52
